Paper: PMC10769283
Source: Rummagene, which extracts columns of genes from supplementary tables. Genes are given as human symbols even where the study used another organism, and not in the table's order.

Column: media-4.xlsx-Summary_of_TgFBXL2_Interactors-Name
Caption: diverse biological processes with those associated with protein metabolism as the primary one identified (**Table S1**)  Table S1. TgFBXL2 Interactome Analysis
Genes (9): SNRPG, CSN2, CSN3, COPS4, COPS5, COPS7A, PUS7, COPS6, COPS8
